Paper: PMC4774192
Gene lists read by software from the paper's tables and supplementary files (Rummagene). Names were converted to human gene symbols, whatever the organism studied; row order is not kept.

Column: 12915_2016_Article_237.nxml--Enzyme
Caption: in the fed state as reference. The relative maximal activities are given in Table **1**  Relative maximal enzyme activities for the normal, fasted, and diabetic rat liver. The numbers represent relative maximal enzyme activities with respect to those of the fed state (= reference state). They are based on the experimentally observed protein abundance ratios shown in Fig. 1. For the absolute values of maximal enzyme activities in the fed (reference) state see section model parameters in Additional file 1. Where there is no range given, only the given fixed ratio was usedFBP1FBP2GKGlcTGPG6PGSPCPEPCKPFK1PFK2PK
Genes (8): A4GALT, FBP1, FBP2, GK, PC, PCK2, PFKFB3, PFKM
